Paper: PMC4957617
Gene lists read by software from the paper's tables and supplementary files (Rummagene). Names were converted to human gene symbols, whatever the organism studied; row order is not kept.

Column: IJC-139-1520-s001.docx-0-nearest_gene
Caption: Supporting InformationFor information on how to submit an application for gaining access to EPIC data and/or biospecimens, please follow the instructions at http://epic.iarc.fr/access/index.php, http://www.metadac.ac.uk/data-access-through-metadac/  Click here for additional data file
Genes (14): FOXO3 GHR HAGH IGF1 IGF1R IGF2R IGFBP1 IGFBP3 NUBP2 POU1F1 SORCS2 SPOCK2 SSTR5 UMAD1
